Paper: PMC6567638
Source: Rummagene, which extracts columns of genes from supplementary tables. Genes are given as human symbols even where the study used another organism, and not in the table's order.

Column: 13075_2019_1925_MOESM1_ESM.docx-0-Gene; 13075_2019_1925_MOESM2_ESM.docx-0-Gene
Caption: analysis. Custom, guinea pig-specific probes were designed and synthesized by NanoString Technologies (see Table **1**)  Table S1. Normalized absolute nCounter mRNA counts present in gonad fat. Data is represented as the mean (range). (DOCX 16 kb)
Genes (16): IL1B IFNA1 MMP9 PPARA IL10 LPL IL4 TNF MMP13 IL5 CCL2 IL6 HIF1A MT-CO2 MMP2 LIF

Column: 13075_2019_Article_1925.nxml--Gene
Caption: analysis. Custom, guinea pig-specific probes were designed and synthesized by NanoString Technologies (see Table **1**)  Normalized absolute nCounter mRNA counts present in the IFP. Data is represented as the mean (range)IFNγIL-10IL-1βIL-4IL-5IL-6LIFMCP-1NFκBCOX2Tacr1TGF-β1TNFHIF1αMMP13MMP2MMP9Timp1Timp2AdiponectinLeptinLPLPPARγ
Genes (12): IL10 LPL MMP13 LIF IL4 TNF MMP9 IL5 MT-CO2 MMP2 IL6 CCL2
